Gene lists read by software from the paper's tables and supplementary files (Rummagene). Names were converted to human gene symbols, whatever the organism studied; row order is not kept.

Genes (25): HDAC2 YEATS4 MORF4L2 GATAD2B SMARCC1 MBD3 MORF4L1 BPTF INO80 CHDH SMARCE1 SMARCB1 PBRM1 BRD8 HDAC1 SMARCD1 GATAD2A ARID1B VPS72 MEAF6 ARID2 DMAP1 MRGBP TRRAP ACTL6A
Column: v1.xml-Table_1-Family

Paper: PMC3891572
